Paper: PMC11222354
Source: Rummagene, which extracts columns of genes from supplementary tables. Genes are given as human symbols even where the study used another organism, and not in the table's order.

Column: 12672_2024_Article_1129.nxml-Table_1-DE-OXPHOS_genes
Genes (49): CYC1, COX6C, MYC, SDHB, NDUFB9, MIPEP, PARP1, UCP2, NDUFV2, PRKAA1, IGF2BP2, TIMM50, COX7B2, SUCLA2, UQCRH, UQCRB, ACAD11, ANGPTL6, CDK5, MPV17, SRC, SDHA, CKS2, NDUFS6, ATP5MF, UQCRC2, SDHD, LHPP, EIF5A, TOMM20, COX6A2, COX4I2, MRPS23, SLC16A1, MFN2, ETFA, NDUFA1, ETFDH, PLAUR, NDUFS1, PPIF, MAPK3, NES, COX6B2, SPINK1, IDH2, SQSTM1, PPARGC1A, NFKB1
